Paper: PMC7352230
Source: Rummagene, which extracts columns of genes from supplementary tables. Genes are given as human symbols even where the study used another organism, and not in the table's order.

Column: ijms-21-04416.nxml--TLR_Type
Caption: well as RLRs, recognize viral antigens, and produce Type I IFNs and IL-12 [102] (**Table 1**)  Expression of principal TLRs on different human immune cellsTLR2 (+TLR1)TLR2 (+TLR6)TLR3TLR4TLR5TLR7TLR8TLR9
Genes (6): TLR3, TLR4, TLR5, TLR7, TLR8, TLR9
